Paper: PMC11905401
Gene lists read by software from the paper's tables and supplementary files (Rummagene). Names were converted to human gene symbols, whatever the organism studied; row order is not kept.

Column: jcav16p1754.nxml-Table_2-lncRNA
Genes (6): TAL1, ESR1, PBX1, EOMES, GATA6, SOX2
